Source: Rummagene, which extracts columns of genes from supplementary tables. Genes are given as human symbols even where the study used another organism, and not in the table's order.

Genes (742): A2ML1, ABCB1, ACAN, ACTG1, ACTL6A, ADAM33, ADM, AGO2, AIP, AK6, AKAP12, ALYREF, ANP32E, ANXA5, APOD, APOLD1, ARC, ARF1, ARG2, ARL1, ARMC1, AS3MT, ATF3, ATP5F1E, BAG2, BAMBI, BANF1, BDH1, BGN, BHLHE40, BIRC5, BLOC1S6, BMPR1B, BOD1, BPIFB2, BRIX1, BRK1, BRMS1, BRMS1L, BTF3L4, C11orf58, C11orf98, C19orf53, C1GALT1, C7, C9orf78, CAAP1, CAB39, CACYBP, CANX, CAPZA2, CAST, CAVIN2, CBX1, CBX3, CCDC124, CCDC34, CCDC43, CCDC59, CCDC80, CCDC86, CCDC90B, CCL14, CCL19, CCN1, CCN2, CCN3, CCNA1, CCNA2, CCT5, CD2AP, CD69, CD9, CDC20, CDCA8, CDK2AP1, CDKN3, CDO1, CDT1, CEBPG, CENPE, CENPF, CENPQ, CEP55, CEP70, CETN2, CFAP97, CHCHD3, CHCHD4, CHMP3, CHMP4B, CHMP4C, CHMP5, CHRAC1, CHRDL1, CHRM3, CHST6, CITED2, CKAP2L, CKB, CKS2, CLGN, CMPK1, CMSS1, CNKSR2, COA6, COL14A1, COL2A1, COMMD2, COPS5, COX17, COX6C, CP, CPNE3, CRIPT, CRISP3, CRISPLD1, CSAG1, CSMD3, CSRNP1, CSRP2, CTNNAL1, CTSV, CWC15, CXCL2, DCAF13, DCUN1D1, DDIT4, DDX18, DDX21, DDX49, DEK, DENR, DEPP1, DKC1, DLGAP5, DLX5, DLX6, DNAJC21, DNAJC8, DNASE1L3, DOK5, DPM1, DPY30, DRAP1, DSC3, DSG2, DSTN, DUSP1, DUSP2, DUSP9, DYNLL1, DYNLRB1, DYNLT2B, EAPP, EBAG9, EBNA1BP2, ECRG4, EDN1, EEA1, EFNA1, EFNA5, EGR1, EGR2, EIF1AX, EIF3E, EIF3H, EIF3J, EIF4A3, EIF4E, ELAVL2, ELN, ELOC, ELOVL4, EMC2, ENHO, ENOPH1, ENY2, EPB41L2, EPCAM, EPS8L2, ERH, ERRFI1, ERVMER34-1, F2RL3, FAIM, FAM107A, FAM107B, FAM13C, FAM162A, FAM180A, FAM204A, FAM222B, FAM32A, FBLN1, FBN2, FCF1, FEN1, FGB, FGF2, FGF7, FGFBP2, FGFR1OP2, FHL1, FKBP7, FOS, FOSB, FOXK1, FRG1, FRZB, FSCN1, FUNDC2, FXR1, FYTTD1, GABARAPL1, GABPB1, GADD45B, GALNS, GAPDH, GCAT, GCSH, GEM, GINS2, GLO1, GMNN, GMPS, GNAI1, GNG11, GNL2, GOLIM4, GOLPH3, GPAT3, GPC4, GPIHBP1, GSTM5, GSTP1, GTF2A1, H1-0, H1-1, H1-10, H1-2, H1-3, H1-4, H1-5, H2AC11, H2AC12, H2AC13, H2AC14, H2AC15, H2AC16, H2AC17, H2AC18, H2AC19, H2AC20, H2AC21, H2AC25, H2AC4, H2AC6, H2AC7, H2AC8, H2BC10, H2BC11, H2BC12, H2BC13, H2BC15, H2BC17, H2BC18, H2BC21, H2BC26, H2BC4, H2BC5, H2BC7, H2BC8, H3-3B, H3C10, H3C11, H3C13, H3C14, H3C15, H3C2, H3C4, H3C7, H4C12, H4C14, H4C15, H4C3, HABP4, HADH, HAND2, HAT1, HAUS1, HBEGF, HES1, HEY1, HMGA1, HMGA2, HMGB1, HMGB2, HMGN3, HMMR, HNRNPA1, HNRNPC, HNRNPD, HNRNPK, HNRNPR, HOXB9, HPRT1, HSBP1, HSF1, HSPA4L, HSPD1, ID4, IER3IP1, IFRD1, IFT56, IGF1, IGFBP2, IGFBP3, IGFBP5, IGFBP6, IK, ILF2, IMPACT, INAVA, INCENP, IRX6, ISY1, ITPRIP, JAM2, JUN, JUNB, KDM1A, KDSR, KERA, KHDRBS1, KIAA1143, KIF15, KIF20A, KIF21A, KIF2C, KIF4A, KIF4B, KIFC1, KIT, KLF2, KLF4, KLF6, KLF9, KRR1, KRT14, KRT16, KRT17, KRT81, KRTAP5-2, KTN1, LARP7, LDHB, LEFTY2, LGR6, LMAN1, LMAN1L, LRRC1, LRRCC1, LSM14B, LSM6, LY6D, LYAR, LZIC, MAD2L1, MAFB, MAGEF1, MAGOH, MAP1LC3B2, MAP3K21, MAP7D3, MARCKSL1, MAST1, MCM3, MCUR1, MDFI, MEA1, MED30, MFAP4, MFGE8, MGP, MIF, MISO1, MIX23, MKI67, MLF1, MMRN1, MOB4, MPST, MRPL11, MRPL13, MRPL15, MRPL16, MRPL21, MRPL3, MRPL30, MRPL33, MRPL37, MRPL47, MRPL52, MRPL58, MRPS15, MRPS21, MRPS22, MRPS23, MRPS28, MRPS33, MRPS9, MRTO4, MT1G, MT1M, MT1X, MT2A, MTFR1, MTX2, MUC2, MYADM, MYC, MYL12A, MYL12B, MYL6B, MYO10, NAA50, NACA2, NAE1, NAMPT, NCBP2, NDUFA12, NDUFA5, NDUFB5, NDUFB9, NDUFS4, NDUFS5, NEDD8-MDP1, NEFH, NFIL3, NFYB, NGRN, NIFK, NIP7, NKAP, NKAPD1, NOB1, NOL7, NOLC1, NONO, NPM1, NR4A1, NR4A2, NR4A3, NTRK2, NUCKS1, NUCLEOLIN, NUDT11, NUDT21, NUF2, NUP155, NUP54, NUSAP1, NXPH4, OAT, OGN, OLA1, ORC6, OSR1, PAICS, PAK1IP1, PARP1, PBDC1, PBK, PCDH11X, PCLAF, PCYT1B, PDAP1, PDCD10, PDCD5, PDCL3, PDHA1, PDK4, PDLIM4, PDZRN4, PEA15, PEG10, PER1, PFDN1, PFDN2, PFDN4, PHAX, PHF20L1, PHF6, PI16, PKP1, PNO1, POLE3, POLR2F, POLR2K, POLR3G, PPAT, PPIG, PPIL4, PPM1L, PPP1R15A, PPP1R2, PPP1R2B, PPP1R8, PPP2R2A, PRAG1, PRELP, PRKAR1A, PRKRA, PRPS2, PRR11, PRR4, PRR7, PSMA3, PSMA4, PTBP1, PTGS2, PTMA, PTN, PTX3, PYCR2, RAB10, RAB1A, RAB21, RAB23, RAB2A, RAB6A, RAB8B, RAC1, RAD21, RALA, RALB, RALBP1, RANBP1, RASD1, RB1CC1, RBBP8, RBIS, RBM34, RBM8A, RCAN1, RETREG1, RFXANK, RGCC, RGMA, RGS1, RGS2, RGS7BP, RHEB, RHNO1, RIDA, RNASE4, RNF168, RNF2, RPF2, RPL24, RPL26, RPL38, RPL39L, RPL7, RPS11, RPS20, RPS25, RRS1, RSL1D1, RSL24D1, RSPO1, RSPO3, RSRC1, RSRC2, RTF2, RUNDC3B, RWDD1, RWDD4, RYR3, S100A1, S100A10, S100B, SACK1D, SAMTOR, SBDS, SCARA5, SCD5, SCHIP1, SCN7A, SCOC, SCRG1, SDAD1, SDC2, SEC62, SEC63, SEM1, SEPTIN7, SEPTIN9, SERBP1, SERPINB5, SERPINE1, SERPINE2, SET, SETSIP, SF3B2, SF3B5, SF3B6, SFRP2, SFRP4, SGCE, SGO2, SH3BGR, SHC4, SLC2A1, SLC2A2, SLC2A4, SLC39A4, SLC3A2, SLU7, SMAD9, SMARCE1, SMC2, SMC4, SMS, SNAPC1, SNRNP27, SNRPA1, SNRPB2, SNRPD1, SNRPG, SNU13, SNX3, SNX9, SORBS2, SOX4, SOX9, SPA17, SPARCL1, SPC25, SPRY1, SQLE, SREK1IP1, SRP14, SRP54, SRP72, SRP9, SRRM1, SRRM3, SSB, SSBP1, SSRP1, ST13, STAC2, STMN1, STX12, STX7, SUB1, SUDS3, SUMO1, SUMO2, SVBP, SVIP, SWAP70, SYAP1, SYF2, SYNCRIP, TACC3, TAF12, TAFA4, TAGLN2, TATDN1, TAX1BP1, TBCA, TBL1XR1, TCEA1, TCEA3, TCEAL2, TCEAL7, TCEAL9, TCF7L1, TESMIN, TFAM, TFAP4, THBS4, THOC7, TIMM17A, TIMM9, TM4SF1, TMA7, TMEM237, TMEM40, TMEM65, TMEM97, TMSB15A, TNFAIP3, TNXB, TOMM20, TOMM34, TOMM6, TONSL, TOP1MT, TPD52, TPM3, TPX2, TSC22D3, TSN, TSPAN6, TUBB3, TUBB4A, TXNIP, UBE2K, UBE2N, UBE2S, UBE2T, UBE2V1, UBE2V2, UCHL1, UCHL5, UQCRHL, UTP11, UTP14C, VBP1, VEGFA, VPS26A, WBP4, WDR12, WWTR1, YBX1, YEATS4, YWHAE, YWHAZ, ZBTB16, ZC3H15, ZCRB1, ZFAND1, ZFAND5, ZFP36, ZFP36L1, ZMAT3, ZMYND11, ZNF706
Column: pone.0334335.s001.xlsx-Sheet1-Unnamed_1

Genes (30): ATF3, DUSP1, DUSP2, EGR1, EGR2, EZH2, FOS, FOSB, H2AC13, H2AC14, H2BC17, H2BC21, H2BC4, H2BC5, H3C13, H3C14, H4C14, H4C15, JUN, JUNB, NR4A1, OPN1SW, PI16, PSG1, PSG3, RASD1, SCARA5, TNFAIP3, ZBTB16, ZFP36
Column: pone.0334335.s002.xlsx-Sheet1-Unnamed_2

Paper: PMC12520365
